Gene lists read by software from the paper's tables and supplementary files (Rummagene). Names were converted to human gene symbols, whatever the organism studied; row order is not kept.

Genes (5): FASN, PPARA, SQLE, SCD, HMGCR
Column: 12964_2024_Article_1792.nxml-Table_2-Target

Paper: PMC11385155
